Paper: PMC9476391
Gene lists read by software from the paper's tables and supplementary files (Rummagene). Names were converted to human gene symbols, whatever the organism studied; row order is not kept.

Column: 12916_2022_2500_MOESM6_ESM.docx-0-Gene
Caption: in this subcluster (compared to other stromal cell subclusters) include LEFTY2, DCN, LUM, MDK, C1QTNF**6**  Additional file 6. References for genes described in Fig. 6
Genes (30): TMEM158 IGFBP1 LEFTY2 CXCL8 FN1 ACTA2 IL11 APOE C1QTNF6 MMP9 SERPINB2 MMP3 MMP11 S100A6 MMP1 LUM COL4A1 TAGLN IGFBP5 MGP DCN G0S2 IGFBP2 APOD TIMP1 COL1A2 MDK SPARC COL5A2 COL1A1

Column: 12916_2022_2500_MOESM5_ESM.docx-0-Group_4
Caption: We have also observed impaired decidualization using stromal cells grown directly from ME [11, 1**5**]  Additional file 5. Top 10 genes in groups 2 and 4 stromal cell subclusters from Figs. 5 and 6
Genes (9): HSPB1 HSPA1A HSPH1 HSPA6 HSPA1B PLCG2 CRYAB DNAJB1 HSP90AA1

Column: 12916_2022_2500_MOESM5_ESM.docx-0-Group_2
Caption: We have also observed impaired decidualization using stromal cells grown directly from ME [11, 1**5**]  Additional file 5. Top 10 genes in groups 2 and 4 stromal cell subclusters from Figs. 5 and 6
Genes (10): CCL3 SPP1 NKG7 CD74 CCL4 HLA-DRA SRGN HLA-B GZMA GNLY
